Paper: PMC11051861
Source: Rummagene, which extracts columns of genes from supplementary tables. Genes are given as human symbols even where the study used another organism, and not in the table's order.

Column: metabolites-14-00236.nxml-Table_2-Gene
Genes (38): A4GALT, AACS, ABCB11, ABCC3, ABCG5, ABCG8, AGL, AKT1, CAT, CYP27A1, CYP51A1, CYP7A1, DGAT2, FAS, G6PC1, G6PD, GBE1, GCK, GK, GPAT3, GPAT4, GSDME, GYG2, HMGCS1, ME1, NOD1, NOD2, NOX1, NOXA1, NPC1L1, PGD, SCD, SLC10A1, SLC27A4, SLC2A2, SOAT2, SOD2, SREBF2
